Source: Rummagene, which extracts columns of genes from supplementary tables. Genes are given as human symbols even where the study used another organism, and not in the table's order.

Genes (896): ABCA1 ABCC3 ABCC4 ABCC5 ABCD1 ABCE1 ABHD11 ABHD5 ABI3 ACAA2 ACAT2 ACP5 ACTN1 ADA2 ADAMDEC1 ADCK2 ADGRE2 ADGRE5 ADGRG1 ADIPOR1 ADM ADORA3 ADRB2 AGPAT2 AHNAK AHR AHSA1 AIG1 AK2 AKR1B1 AKT1 ALAS1 ALDH1A1 ALOX15B ALOX5AP AMDHD2 AMFR ANKH ANKRD22 ANKRD28 ANKRD9 ANP32A AOAH AP1B1 AP1S2 AP2A2 AP2S1 APBB1IP APEX1 APMAP APOBEC3G APOC2 APOE APOL6 AREG ARGLU1 ARHGAP12 ARHGAP18 ARHGAP22 ARHGAP24 ARHGAP25 ARID5B ARL4C ARLN ARMH1 ARMH4 ARPIN ARRDC2 ARRDC3 ARSA ASGR1 ASRGL1 ATF7IP2 ATP1B3 ATP2A2 ATP6V1A ATXN1 AVPI1 AZI2 AZIN2 B3GNT5 B4GALT4 BAG3 BAX BCL2A1 BCL2L11 BCL3 BEST1 BEX3 BHLHE41 BIN1 BIN2 BLNK BLVRA BLVRB BNIP3 BRI3 BST2 BTG1 BTG2 C12orf75 C1QA C1orf162 C3AR1 C5AR1 C5orf15 CABIN1 CACNB4 CADM1 CALHM6 CALM2 CALM3 CAMK1 CAMK2D CAPNS1 CARD16 CARD19 CASS4 CBR4 CCDC12 CCDC50 CCL3 CCL3L3 CCL4 CCL4L2 CCL5 CCND1 CCR1 CCT8 CD163 CD302 CD36 CD37 CD44 CD48 CD53 CD68 CD69 CD72 CD74 CD81 CD93 CDC123 CDKN2A CDKN2C CEBPA CEP15 CERS6 CFAP97 CFD CH25H CHCHD6 CHCHD7 CHD3 CHD7 CHD9 CHI3L1 CHMP1B CHPT1 CHST13 CIITA CKB CKS1B CKS2 CLCN7 CLEC11A CLEC12A CLEC4A CLEC4E CLEC5A CLEC9A CLIC2 CLIC4 CLN6 CLPTM1L CLTC CMKLR1 CNN2 COLGALT1 COMMD3 COQ7 CORO1A COXFA4L3 CPM CREBRF CREM CRTAP CSF2RB CSGALNACT2 CST3 CSTA CSTB CTDSP2 CTNNB1 CTSA CTSD CTSS CTSZ CTTNBP2NL CX3CR1 CXADR CXCL2 CXCL3 CXCR4 CYFIP1 CYP27A1 CYRIA CYRIB CYTH1 CYTL1 DAB2 DAPK1 DBI DCTN6 DDB2 DDHD1 DENND3 DHRS3 DHRS7 DHRS9 DHRSX DIAPH2 DLEU7 DMXL2 DNAJB1 DOCK8 DOK1 DOK2 DOK3 DPEP2 DPH5 DPYD DRAM1 DSC2 DSE ECHDC1 ECHDC3 EDNRB EFR3A EGR2 EGR3 EHBP1L1 EMB EMILIN2 EML4 ENO1 EPB41L2 EPB41L3 EPHB2 EPHX1 EPS15 ERCC1 ERO1A EVA1B EVI2A EVL F13A1 FABP5 FAM110B FAM120A FAM162A FAM20C FAM91A1 FAR2 FCGR1A FCGR2A FCGR2B FCGRT FCHO2 FEM1B FES FGL2 FHIT FILIP1L FKBP5 FNBP1 FNDC3B FOSB FOSL2 FOXN2 FOXO3 FPR1 FPR3 FSCN1 FTH1 FTL FUCA1 FURIN FXYD5 G0S2 GAA GALC GAMT GAPDH GAPT GAS7 GASK1B GATM GBA1 GBE1 GBGT1 GCHFR GCLC GFAP GIMAP7 GLDN GLMP GLRX GLUL GM2A GNA12 GNA13 GNG7 GNPTAB GNS GPN3 GPNMB GPR137B GPR155 GPR34 GPR82 GPR84 GPRIN3 GPX3 GRAMD4 GRINA GRK2 GRN GRPEL1 GSDME GSTM3 GSTM4 GSTP1 H1-2 H2AC6 H2BC21 H6PD HAGHL HAMP HAVCR2 HBEGF HCST HERC1 HERPUD1 HES1 HEXA HEXB HGF HGSNAT HHEX HIVEP3 HK2 HLA-DMA HLA-DOA HLA-DPA1 HLA-DPB1 HLA-DQA1 HLA-DQA2 HLA-DQB1 HLA-DRA HLA-DRB1 HLA-DRB5 HMOX1 HPGDS HPRT1 HPSE HSBP1L1 HSPA1B HSPA5 HSPA6 HYAL2 ICAM1 ICAM3 ID2 ID3 IDI1 IER3 IFI30 IFI6 IFIT1 IFIT2 IFITM10 IFITM3 IFNAR2 IFNGR1 IGF2R IGSF21 IL10 IL17RA IL1RN IL2RA IL6ST IMP3 IMPDH1 INKA1 INO80C INSIG1 INSIG2 INSR IPCEF1 IQGAP1 IQGAP2 IQSEC1 IRAG2 IRS2 ISCU ITGA4 ITGAX ITGB5 ITM2C ITSN1 JAM2 JAML JARID2 JMJD6 JPT1 JUND KCNAB2 KCNE3 KCNMA1 KCNMB1 KCTD20 KDM6B KIF1B KIF20B KLF4 KLHDC8B KLHL24 KPNA2 KRR1 LACC1 LAP3 LAT2 LDHA LGALS3 LGALS3BP LGMN LILRA2 LILRA4 LILRB2 LILRB3 LILRB4 LIMD2 LITAF LMNA LMO2 LPAR5 LPCAT2 LSP1 LTA4H LTC4S LUZP1 LY6E LYL1 LYRM4 LYST LYZ MACC1 MAFB MAGEF1 MAN2A1 MAN2B1 MAP1S MAP3K1 MAP7D3 MARCHF3 MARCKSL1 MAT2A MBD3 MCF2L MCOLN1 MCTP1 MCUB MDK ME1 MEF2C MERTK METRNL METTL9 MFSD1 MGLL MIF MILR1 MINDY2 MIS18BP1 MKNK1 MKNK2 MLF1 MLLT11 MLXIPL MMD MMP14 MMP2 MOSPD2 MPC2 MPEG1 MPHOSPH10 MRC1 MRO MS4A4A MS4A6A MS4A7 MSR1 MT1E MT1F MT1G MT1X MT2A MTHFD1L MTHFD2 MTHFS MTUS1 MXD1 MYC MYO1C MYO1G MYO5A MYO9B N4BP1 NAA20 NAF1 NAGPA NAIP NAMPT NAP1L1 NAV1 NAV3 NBL1 NCEH1 NCF4 NCK1 NCK2 NCOA4 NCOA7 NDRG1 NDRG2 NECTIN2 NEDD9 NENF NFAM1 NFE2L1 NFE2L2 NFIC NFKBIZ NIBAN1 NISCH NME1 NOL7 NOP16 NOP56 NPTN NR1H3 NRP1 NRROS NUDT5 OAS1 OAS2 ODAD3 ODC1 OFD1 OGDH OLFML2B OLFML3 OLR1 OSBPL1A OSCAR OSER1 OTOA OTULINL OXR1 P2RX7 P2RY11 P2RY12 P2RY13 P2RY6 PADI2 PARVB PCBD1 PCNA PCNX1 PDE4A PDE4B PDE4DIP PDPN PECAM1 PER1 PFKP PGAP6 PGK1 PHACTR2 PHC2 PI4K2A PIH1D1 PIK3C2A PIK3R5 PIM1 PIP5K1B PKIB PLA2G7 PLAAT3 PLAAT4 PLAC8 PLAU PLBD1 PLBD2 PLD3 PLD4 PLEC PLEKHM2 PLEKHO2 PLIN2 PLK3 PLP2 PLPP1 PLTP PLVAP PLXNC1 PLXND1 PMEPA1 PMM1 PMP22 PNP POLR2H POLR3K POMC POU2F2 PPA1 PPDPF PPFIBP2 PPM1K PPP1R9B PRAM1 PRDM1 PRDX2 PREX1 PRKCD PRKD3 PRKX PRMT9 PROCR PRXL2A PSAP PSMA2 PSMB5 PSME4 PSRC1 PSTPIP2 PTAFR PTCRA PTEN PTK2B PTMS PTPN12 PTPRN2 PTTG1 PXDC1 RAB31 RAB42 RALGDS RAMP1 RAP2B RASA2 RASGEF1B RBM47 RBP7 RCAN1 RENBP RFC2 RGCC RGL1 RGS12 RGS16 RGS2 RHOBTB3 RHOQ RIN2 RNASE1 RNASE6 RNASET2 RND3 RNF144B RNF149 RNPEPL1 RPL23 RPL31 RPS17 RPS27L RPS4Y1 RPS6KA4 RTN4 RUNX3 RXRA S100A4 S100A8 S100A9 SALL1 SAP30 SAT1 SATB1 SCARB2 SCIN SDC2 SDC3 SDCBP SDCCAG8 SDS SDSL SEC14L1 SEL1L3 SELENOP SELL SELPLG SEMA4A SEMA4D SEPTIN9 SERPINE1 SGK3 SGMS1 SGPL1 SH2B3 SH3BP5 SH3PXD2B SHISAL2A SHTN1 SIGLEC1 SLAMF8 SLC12A5 SLC15A3 SLC16A10 SLC1A3 SLC25A19 SLC25A24 SLC25A37 SLC29A1 SLC29A3 SLC2A3 SLC2A5 SLC36A1 SLC37A2 SLC38A6 SLC40A1 SLC43A2 SLC46A3 SLC48A1 SLC49A3 SLC7A8 SLCO2B1 SMC2 SMCO4 SMPDL3A SNCA SNN SNX6 SOCS6 SORBS3 SORL1 SPATA13 SPCS1 SPECC1 SPG21 SPINT1 SPP1 SPRY1 SPTLC2 SRD5A3 SRGAP1 SRGAP2 SRGAP2B SRGAP2C SRI SSPN ST14 ST3GAL1 ST6GAL1 ST6GALNAC6 STAB1 STAT2 STEAP3 STK17A STK17B SULT1A1 SUSD1 SUSD3 SYNDIG1 SYNGR1 SYTL3 TAF6 TAL1 TAMALIN TANC2 TAPBP TASL TBC1D16 TBCC TCN2 TCOF1 TES TFDP2 TFRC TGFBI TGFBR1 TGIF1 THBD THBS1 THEMIS2 TIAM1 TIMP1 TIMP2 TLE5 TLN2 TLR10 TLR3 TM6SF1 TMBIM4 TMEM107 TMEM109 TMEM119 TMEM123 TMEM14A TMEM156 TMEM176A TMEM176B TMEM255B TMEM37 TMEM52B TMEM9B TMIGD3 TMT1A TNF TNFAIP2 TNFAIP3 TNFRSF11A TNFRSF12A TNFRSF14 TNFRSF1B TNFRSF21 TNFSF10 TNFSF12 TNFSF13 TP53I11 TPCN1 TPP1 TPST2 TREM1 TREM2 TRIM14 TRPM2 TRPS1 TSPAN4 TTC7A TTYH3 TUBA1A TUBA1B TUBB TUT7 TXNIP TYMP TYROBP UBA7 UBE2J1 UBE2N UQCC5 USP36 USP6NL USP9X UTP6 UTRN VAT1 VCAN VDAC1 VEGFA VMO1 WARS1 WBP1L WDR81 WDTC1 WIPF1 WIPF3 WLS WNK1 WWP1 YBX3 ZBTB16 ZFAND2A ZFAND5 ZFYVE16 ZMAT3 ZMIZ1 ZNF281 ZNF331 ZNF394 ZNF503 ZNF618 ZNF791 ZNG1A ZNG1E
Column: elife-77335-supp2.xlsx-SEPP1_hi_mo-TAM-gene

Genes (1238): ABCA1 ABCF1 ABHD14A ABHD16A ABL2 ACAA2 ACP2 ACP5 ACSL1 ADA2 ADGRE2 ADORA3 ADRB2 AFF4 AHNAK AHSA1 AIF1 AKAP10 AKAP13 AKIRIN2 ALDOA ALG5 ALOX15B ALOX5AP AMFR ANAPC15 ANG ANKRD10 ANKRD13D ANKRD17 ANKRD37 ANXA2 AP1G2 AP1S1 AP2M1 AP2S1 AP3S1 APAF1 APMAP APOBEC3C APOBEC3G APOC2 APTX ARAP1 AREG ARF3 ARF5 ARHGAP15 ARHGAP21 ARHGAP27 ARHGAP31 ARHGAP4 ARHGAP6 ARHGEF1 ARHGEF10L ARHGEF7 ARIH1 ARIH2 ARL2 ARL3 ARL6IP1 ARL6IP5 ARLN ARMCX2 ARMCX3 ARMH1 ARPC1B ARPC2 ARPC4 ARPC5 ARRDC2 ATF3 ATG16L2 ATP2A2 ATP5ME ATP5MJ ATP5PO ATP6V0A1 ATP6V0C ATP6V0E1 ATP6V1D ATP6V1E1 ATP8B4 AXL AZI2 AZIN1 B3GNT2 B3GNT5 B4GALT1 BABAM2 BACC1 BAG3 BCAP31 BCAS2 BCL2 BCL3 BHLHE40 BHLHE41 BIRC6 BLOC1S1 BLTP1 BLVRB BNIP3 BORCS7 BRD2 BRI3 BTAF1 BTG1 BTN2A1 BUD31 C11orf24 C12orf75 C18orf32 C1D C1QB C1orf54 C1orf56 C2 C3AR1 C5AR1 CACUL1 CACYBP CADM1 CALCOCO2 CALM2 CALM3 CAMK1D CAMK2D CAPN7 CAPRIN1 CARD11 CARD19 CARHSP1 CASS4 CCDC167 CCDC66 CCL2 CCL20 CCL3 CCL4 CCL4L2 CCNH CCNL2 CCR1 CCT4 CD14 CD2BP2 CD52 CD53 CD55 CD59 CD63 CD7 CD74 CD83 CDC123 CDC40 CDC42EP3 CDK16 CDK2AP1 CDKN1A CDKN1B CDKN2AIP CEBPB CELF2 CEP170 CETN2 CHCHD7 CHD2 CHI3L1 CHIC2 CHKA CHMP1B CHMP2A CHMP3 CHMP4A CHN2 CHORDC1 CIITA CITED2 CKLF CKS1B CKS2 CLASP2 CLASRP CLEC11A CLEC4E CLEC5A CLIC2 CLIC4 CLK1 CLK4 CMSS1 CNEP1R1 CNIH4 CNPY2 COA8 COMMD3 COPE COPRS COPS6 COPS9 COPZ1 COX14 COX7A2 COXFA4L3 CPEB4 CPVL CREBRF CRTAP CRYAB CSF3R CSGALNACT1 CSNK1D CSNK2B CSRNP1 CST3 CSTB CSTF3 CTNNBL1 CTNND1 CTSL CTSS CUX1 CWF19L2 CXADR CXCL2 CXCL3 CXCR4 CXXC5 CYB5R3 CYBA CYFIP1 CYP27A1 CYRIA CYTL1 DAGLB DAPK1 DAZAP2 DBI DBNDD2 DCTN4 DCTN6 DCTPP1 DDIT3 DDIT4 DDT DDX1 DDX19B DDX39B DDX3Y DDX46 DDX60L DEDD DEDD2 DEMA1 DENND4B DENND4C DERL2 DGKZ DHRS3 DHRS9 DIABLO DLEU7 DMAC1 DMXL2 DNAAF9 DNAJA1 DNAJA4 DNAJB1 DNAJB2 DNAJB4 DNAJB6 DNAJB9 DNAJC25-GNG10 DNAJC4 DNASE2 DOCK10 DOCK4 DOK2 DONSON DOP1B DPM1 DPY30 DPYD DSE DTNA DTYMK DUS3L DUSP1 DUSP10 DUSP2 DUSP4 DUSP6 DYNC1H1 DYNC1I2 DYNC1LI2 DYNLT1 EBI3 EBNA1BP2 EBP ECH1 ECI1 EDEM3 EEF1E1 EFHD2 EGLN2 EGR1 EGR2 EGR3 EIF1AY EIF2S2 EIF3J EIF4A1 EIF4A2 EIF4A3 EIF4EBP1 EIF4EBP3 EIF5 EIF5B EIF6 ELF2 ELL2 ELMO1 EMC7 EMD EMG1 ENO1 EP300 EPHX1 EPN1 ERGIC1 ERO1A ERP29 ESD ETFB ETV3 EVI2A EVI2B EZR F13A1 FABP3 FABP5 FABP7 FAM110B FAM13B FAM168A FAM53C FAM89B FCGR1A FCGR2A FDFT1 FDPS FGD4 FGR FILIP1L FKBP2 FKBP3 FKBP4 FKBP5 FLI1 FLOT2 FMN1 FMNL1 FMNL2 FNBP4 FNDC3A FOLR2 FOS FOSB FOSL2 FPR1 FRG1 FRMD4A FRYL FUCA1 FUNDC1 FYRD1 G0S2 GAB2 GABARAP GABARAPL1 GADD45B GADD45G GALNT1 GAPDH GAS6 GATAD2B GBGT1 GBP2 GCC2 GDI1 GEM GET3 GFAP GIMAP1 GIT2 GK GLA GLDN GLIPR2 GLS GLUD1 GMFG GNA13 GNG10 GNG2 GNPTG GOLGA4 GOLPH3 GPN3 GPR132 GPRIN3 GRINA GRK2 GSTM2 GSTM4 GSTO1 GTF3C6 GZF1 H1-2 H2AJ H2AX H2AZ1 H2BC21 H3-3A H4C3 HAMP HAUS2 HAUS4 HBB HBEGF HCLS1 HDAC10 HDAC9 HDIP1 HERC1 HERPUD1 HEXA HEXD HIF1A HIGD1A HK2 HLA-DMB HLA-DPB1 HLA-DQA1 HLA-DQA2 HLA-DRB5 HMGB2 HMGN4 HMOX1 HNRNPA2B1 HNRNPH2 HNRNPL HNRNPU HNRNPUL1 HOPX HPGDS HSD17B10 HSD17B7 HSP90AA1 HSP90AB1 HSPA1A HSPA1B HSPA4 HSPA6 HSPA8 HSPB1 HSPD1 HSPE1 HSPH1 HYAL2 ICAM1 ICAM3 ID3 IDH1 IDH2 IER2 IER3 IER3IP1 IER5 IER5L IFI16 IFI27 IFI30 IFI44L IFIT1 IFITM1 IFITM10 IFITM3 IFNGR1 IFNLR1 IFRD1 IFT20 IGF1 IGFLR1 IGSF6 IL10 IL10RA IL10RB IL1RN IL4I1 ING1 INO80E INPPL1 INTS6 IPO7 IQSEC2 IRAK2 IRF1 IRF5 IRF7 IRS2 ISG20 ISG20L2 ISOC2 ITFG2 ITGA4 ITGA6 ITGAL ITGB1BP1 ITPR1 JAK2 JAZF1 JDP2 JMJD1C JMJD6 JUN JUNB JUND KANSL1 KARS1 KCNAB2 KCNK6 KDM6B KIF20B KLF10 KLF2 KLF4 KLF6 KLF7 KLHL24 KLHL28 KLHL6 LAMP1 LAMP2 LAMTOR2 LAMTOR4 LAMTOR5 LARP7 LCP2 LDHA LDLRAD4 LETMD1 LGALS1 LGALS3 LGALS9 LGMN LHPP LILRB2 LILRB3 LIMK2 LLPH LMAN2 LMBR1L LMO2 LPL LRCH1 LRRK2 LSM1 LSM3 LST1 LTBR LUC7L2 LUC7L3 LUZP1 LY6E LY96 LYL1 LYSET MAEA MAFB MAFF MALT1 MAML2 MAN2A1 MAN2B1 MAN2C1 MANBA MANF MAP1B MAP1LC3B MAP2K3 MAP3K2 MAP4K5 MAPK3 MAPK8IP3 MAPRE2 MARCHF3 MAT2A MBD6 MBNL1 MBNL2 MBP MCOLN1 MCTP1 MCUB MDH1 MDK MED4 MEF2A MEF2D MEMO1 MERTK MESD METRNL METTL21A MFSD1 MGAT1 MGRN1 MGST2 MGST3 MICAL1 MICOS10 MID1IP1 MIDEAS MINK1 MKLN1 MKNK2 MLEC MLKL MLLT10 MLLT11 MLXIPL MMP2 MNDA MON2 MPV17L2 MRC2 MRPL12 MRPL18 MRPL23 MRPL51 MRPS14 MRPS7 MSRB2 MT-ATP6 MT-ATP8 MT-ND2 MT-ND4L MT-ND6 MT1E MT1F MT1G MT1X MT3 MTHFR MX2 MXD1 MYDGF MYH9 MYL6 MYLIP MYO1E MYO9B MZT2B NAA10 NAA16 NAA20 NABP1 NAF1 NAGK NAIP NAMPT NAP1L1 NAPA NAPSA NARS1 NAV3 NBEAL1 NBL1 NBPF1 NCOR2 NDE1 NDEL1 NDUFA11 NDUFA13 NDUFA2 NDUFA9 NDUFB1 NDUFB8 NDUFC2 NDUFS4 NECAP1 NEDD8 NEK7 NEK9 NENF NEU1 NFAM1 NFAT5 NFATC2 NFE2L2 NFIA NFIL3 NFKB1 NFKB2 NFKBIB NFKBID NFKBIZ NGRN NHLRC3 NIBAN1 NME1 NME2 NOP10 NOP2 NOP58 NPM3 NPTN NQO2 NR3C1 NR4A1 NR4A2 NR4A3 NSFL1C NSMAF NSMCE1 NSUN4 NUCB2 NUCKS1 NUDT1 NUDT4 NUFIP2 NUMA1 NUP58 NUP98 NXF1 OAS2 OAZ2 OGFRL1 OPA1 ORMDL2 OSBPL3 OSM OSTC OTUD1 OVCA2 OXSR1 P2RY11 P2RY12 P2RY6 P4HA1 PADI2 PAF1 PALD1 PAPOLG PARK7 PARP1 PARP10 PARP6 PCBP2 PCNA PCNX2 PDE4A PDE4B PDE4DIP PDE8A PDGFB PDHB PDIA4 PDIA6 PDK3 PEA15 PECAM1 PELI1 PER1 PET100 PFDN6 PFKFB3 PFKP PGAM1 PGK1 PHACTR1 PHLDA1 PIH1D1 PIK3R1 PIK3R5 PIM1 PIP5K1A PKM PLA2G7 PLAC8 PLAGL1 PLAU PLCB2 PLD2 PLEC PLEK PLK2 PLP2 PLSCR1 PLTP PLXDC2 PLXND1 PMAIP1 PMF1 PML PMP22 PMS1 PNISR PNPLA2 POGZ POLD4 POLR2J POMP POR PPAN PPFIBP2 PPP1CA PPP1R10 PPP1R14B PPP1R15A PPP4R3A PRDM1 PRDX2 PRDX4 PRKAB1 PRKCH PRKX PRMT9 PRNP PRRC2B PRXL2C PSENEN PSMA1 PSMA2 PSMA4 PSMA6 PSMA7 PSMB1 PSMB10 PSMB2 PSMB3 PSMB5 PSMB7 PSMC1 PSMC3 PSMD8 PSME4 PSTPIP2 PTAFR PTCRA PTDSS1 PTGER4 PTGES3 PTGS2 PTK2B PTP4A1 PTP4A2 PTPRE PTTG1 PUM2 PXK PYCR2 QPRT QRICH1 QTRT1 RAB13 RAB1B RAB20 RAB21 RAB24 RAB32 RAB42 RAB4B RAB5C RABGGTB RAC1 RALA RALGAPA1 RALGDS RAMP1 RANBP2 RAP1B RAPGEF1 RAPGEF6 RAPH1 RASA2 RASGEF1B RASSF5 RBKS RBM33 RBM47 RC3H1 RDX REEP5 REL RELB RER1 RGS1 RGS16 RGS2 RHBDF2 RHOB RHOBTB3 RHOC RHOH RHOQ RIC1 RILPL2 RIN2 RIN3 RING1 RIPK2 RIPOR1 RLF RNASE2 RNASEH2C RNASEK RNASET2 RNF11 RNF111 RNF144B RNF149 RNF181 RNF40 RNF44 ROBO3 RP9 RPL13A RPL21 RPL23 RPL23A RPL26 RPL27 RPL27A RPL3 RPL31 RPL36A RPL38 RPL7 RPL9 RPLP2 RPRD2 RPS10 RPS11 RPS16 RPS17 RPS18 RPS2 RPS20 RPS26 RPS27L RPS29 RPS4X RPS4Y1 RRN3 RSRP1 RTF1 S100A10 S100A8 S100A9 S100B SAR1A SARAF SATB1 SCAMP4 SCARB1 SCIN SCML1 SDC2 SDCCAG8 SDHAF2 SDR39U1 SDS SEC22B SEC61G SELENOP SELPLG SEMA4A SEPHS2 SERPINE1 SERPINF1 SERPINH1 SESN1 SETD5 SF1 SF3A2 SF3B5 SFMBT2 SFPQ SGF29 SGK1 SH2B3 SH3BP5 SH3TC1 SHISA5 SHTN1 SIGLEC1 SKP1 SLC11A1 SLC19A2 SLC1A3 SLC20A1 SLC25A19 SLC2A3 SLC31A2 SLC35F6 SLC37A2 SLC38A10 SLC38A2 SLC39A3 SLC43A2 SLC5A3 SLC7A5 SLC8A1 SMAD7 SMC3 SMCHD1 SMCO4 SMG1 SMG5 SMIM3 SMIM30 SMIM7 SMURF2 SNAP23 SNRNP35 SNRPB SNRPE SNRPN SNX10 SOD2 SORBS3 SP3 SPARC SPCS2 SPEN SPP1 SPRY1 SPTAN1 SPTLC1 SQOR SQSTM1 SREBF1 SRGAP1 SRM SRP19 SRSF5 SRSF7 SSBP4 SSH2 STAT3 STAT6 STIP1 STK38L STMN1 STX11 STX6 STXBP2 SUCO SUPT6H SUSD3 SUSD6 SWAP70 SYNGR1 SYNGR2 SYNJ2BP SYS1 SYTL3 TACC1 TAF1D TAGAP TALDO1 TAMALIN TANC2 TAOK3 TAX1BP3 TBC1D5 TBC1D7 TBC1D8 TBCC TCEAL9 TCERG1 TCF12 TCF4 TCIRG1 TCOF1 TCP1 TDP2 TENT2 TENT4B TENT5A TES TET2 TFE3 TFEC TGIF1 TICAM1 TIMM8B TIMP1 TIPARP TLN2 TLR10 TLR4 TM6SF1 TMBIM4 TMBIM6 TMCC3 TMED9 TMEM107 TMEM175 TMEM176B TMEM208 TMEM35B TMEM39A TMEM59 TMEM60 TMEM91 TMIGD3 TMSB4X TMX2 TMX4 TNF TNFAIP3 TNFRSF10B TNFRSF14 TNFRSF1B TNFSF10 TNFSF13 TNFSF9 TNK2 TNPO1 TNRC18 TOM1 TOR1AIP1 TPCN1 TPI1 TRA2B TRAPPC1 TRAPPC4 TREM1 TRIAP1 TRIB1 TRIM22 TRIM26 TRIM69 TRPM2 TRPM7 TRPS1 TSC22D1 TSC22D2 TSC22D3 TSFM TSNAX TSPYL2 TSTD1 TTC14 TTF1 TTYH3 TUBA1B TUBA1C TUBB TUT4 TXN TXNIP TYK2 U2AF1 U2AF2 UBA52 UBAP1 UBB UBC UBE2B UBE2F UBE2L3 UBLCP1 UBR4 UBXN2B UCKL1 UGCG UGP2 ULK3 UPF2 UQCC5 UQCR11 UQCRHL USP11 USP22 USP36 USP4 USP42 USPL1 UTRN VAMP2 VAMP8 VCAN VEGFA VEZF1 VKORC1 VPS29 VPS39 VSIG4 WBP1 WDFY3 WDR26 WDR74 WSB1 XAF1 XRCC5 YPEL2 YPEL5 YTHDF3 ZBTB1 ZBTB16 ZC3H11A ZC3H12A ZC3H7A ZC3HAV1 ZDHHC12 ZDHHC7 ZFAND2A ZFAND3 ZFAND5 ZFP36 ZFP36L1 ZFP36L2 ZNF217 ZNF226 ZNF276 ZNF331 ZNF90 ZNG1A ZNG1E ZRANB2 ZSWIM6 ZYX
Column: elife-77335-supp2.xlsx-HSP_TAM-gene

Genes (216): ACSS3 ACTA2 ACTG2 ADAM12 ADAM19 ADAMTS2 AFF3 AGPAT4 ANKRD1 APLP1 ASAP3 ATF7IP2 BBLN BGN BST1 BTN3A3 C1S CACNA1H CAND2 CBR3 CBX2 CCL2 CDH11 CDH6 CENPI CFH CFI CHN1 CHRDL1 CLCN2 CLDN11 CLSTN2 CLU CNN1 COL11A1 COL13A1 COL1A1 COL1A2 COL3A1 COL5A1 COL5A2 COL6A1 COL6A2 COL6A3 COL8A2 COPZ2 CPA4 CRABP2 CREB3L1 CRLF1 CXCL12 DACT1 DAPK2 DCHS1 DCN DHRS3 DIO2 DIRAS3 DNA2 DOK5 DPF3 DPYSL3 DUSP2 EDIL3 EFEMP2 FABP7 FAP FBLN2 FBN1 FBXL7 FGFR1 FGG FILIP1L FKBP10 FLNC FN1 FSD1 FZD2 FZD7 GABRQ GATA6 GBP2 GEM GFPT2 GINS4 GLI2 GLIPR1 GLT8D2 GNG11 GNG3 GPC4 GPX7 GREM1 GRM7 H1-3 H2AZ2 HEPH HOXB2 HS3ST3A1 IGFBP2 IGFBP3 IGFBP5 IGFBP6 ITGA7 KIF18A KIF20B KIFC1 LAMA4 LIF LOX LOXL1 LRP4 LRRC17 LUM LYPD1 MAP1A MATN2 MCM3 MDK MEST MFAP4 MFAP5 MGP MMP2 MN1 MOXD1 MRC2 MXD3 MXRA5 MXRA8 MYL9 MYLK NAP1L3 NCAPG NES NFASC NID2 NNAT NR2F1 NT5DC2 NT5DC3 OLFML2A OLFML3 OXTR PADI2 PALM PAX6 PCOLCE PCOLCE2 PDE5A PDGFRA PDGFRB PLN PNMA2 POSTN POU3F3 PPP1R3C PSRC1 PTGIS PTN PTPRN PTX3 RARB RARRES1 RARRES2 RBP1 RCN3 REC8 RECQL4 RGS4 RGS5 RIBC2 SCARA3 SCN5A SDC2 SEMA3E SERPINF1 SERPINH1 SFRP4 SLC12A8 SLC14A1 SLC22A17 SPARC SPON2 SRPX2 ST8SIA2 STAC SULF1 SYNPO SYT11 SYTL2 TAGLN TFAP2C TFPI TGM2 THY1 TIMP1 TIMP2 TMEM135 TNC TNFSF4 TNS1 TPM1 TPM2 TRIM45 TRIOBP TRO TRPV2 UCHL1 VCAM1 VCAN WNT5A XRCC2 XYLT1 ZCCHC24 ZNF239
Column: elife-77335-supp4.xlsx-Supplementary_File_4i-ACS
Caption: further differentiated into iNSCs, iAPCs, and iOPCs. All media recipes can be found in **Supplementary file 4a-e**  Media recipes, primer sequences, antibody details, shRNA plasmid details and gene signature lists used in this study

Genes (290): ABCA8 ABCG1 ABHD17B ADAMTS1 ADAMTS18 ADAMTS4 AGAP1 AGPAT4 AIF1L AK5 AKAP6 AMER2 ANK3 ANKS1B ANLN ANO4 APLP1 APOD ARAP2 ASPA ATG4C ATP10B BACE1 BCAS1 BCHE CA14 CA2 CAPN3 CARNS1 CBR1 CCP110 CD22 CD9 CDH1 CDH19 CDK19 CDK6 CEP97 CERCAM CFL2 CILK1 CLCA4 CLDN11 CLDND1 CLIC4 CLMN CNDP1 CNP CNTN2 CNTNAP4 COBL COL4A5 CPOX CREB5 CRYAB CSRP1 CTNNA3 CXADR CYB5R2 DAAM2 DBNDD2 DLG1 DNAJC6 DOCK5 DPYD DUSP10 EDIL3 ELAPOR2 ELOVL1 ENPP2 ENPP6 ERBB3 ERMN EVI2A FA2H FAM107B FAM124A FAM222A FBXO32 FEZ1 FGF1 FGFR2 FOLH1 FOXN2 FRMD4B FRMD5 FUT8 GAB1 GALNT6 GCA GJB1 GLDN GLTP GNAI1 GOLGA7 GPD1 GPM6B GPR37 GPRC5B GPSM2 HHIP HIP1 HIPK2 HSD11B1 HSPA2 IL1RAPL1 IPO13 ITGA2 ITGB8 ITM2A JAM3 KAT2B KCNH8 KCNJ2 KCNK10 KCNMB4 KIF13B KIF6 KLHL32 KLHL4 KLK6 LACC1 LAMP2 LANCL1 LARP6 LDB3 LGI3 LGR5 LHFPL3 LIMCH1 LPAR1 LRATD2 LRP2 MAG MAL MAN2A1 MAP6D1 MAP7 MARCHF1 MARCKSL1 MBP MCAM MEGF10 MFAP3L MOB3B MOBP MOSPD2 MTURN MYO1D MYRF NDRG1 NECAB1 NEK7 NFASC NINJ2 NIPA1 NIPAL3 NKAIN2 NLGN1 NXPE3 OLIG1 OLIG2 OMG OPALIN OTUD7B P2RX7 PACC1 PAIP2B PAPSS1 PAQR6 PCDH9 PDE1A PDE1C PDE8A PDGFRA PEX5L PHACTR3 PHYHIPL PIEZO2 PIP4K2A PKP4 PLAAT3 PLCL1 PLD1 PLEKHB1 PLEKHG3 PLEKHH1 PLEKHH2 PLLP PLP1 PMP2 PMP22 PPP1R14A PPP1R16B PPP1R9A PPP2R3A PRDM8 PROX1 PRR18 PRRG1 PRUNE2 PSAT1 PTPDC1 PTPRD PXK QDPR RAB33A RAB3IP RAPGEF5 RASGRP3 RASSF2 RDX REEP3 REPS2 RFTN2 RHBDL2 RHOU RNASE1 RNF13 RNF144A RTKN S100B S1PR5 SCD SCD5 SCHIP1 SEC14L5 SEMA4D SEMA6A SEPTIN4 SEPTIN7 SERINC5 SFRP1 SGK2 SH3GL3 SH3TC2 SHC4 SHROOM4 SIRT2 SLAIN1 SLC12A2 SLC22A15 SLC24A2 SLC38A1 SLC44A1 SLC48A1 SLC5A11 SLCO1A2 SLCO3A1 SNX22 SOX8 SPOCK1 SPOCK3 SPP1 ST18 STK39 STMN1 STMN4 STRN SYNJ2 TF TGFA THBS2 TJP2 TMCC3 TMEFF2 TMEM125 TMEM144 TMEM235 TMEM63A TMEM98 TMTC2 TMTC4 TP53INP2 TPPP TRIM2 TRIM59 TTL TTLL7 TUBA1A TUBB4A TULP4 UGT8 VRK2 WIPF1 ZCCHC24 ZDHHC9 ZEB2 ZNF488 ZNF536
Column: elife-77335-supp4.xlsx-Supplementary_File_4i-OPC-Enriched

Genes (279): ABCA8 ABCG1 ABHD17B ADAMTS18 AGAP1 AHR ALAD ANKIB1 ANLN APLP1 ASPA ATG4C ATP10B AZGP1 B3GNT7 BACE1 BCAS1 BCHE BMP8B BOK CA10 CA14 CAPN3 CARNS1 CBR1 CCP110 CD22 CD9 CDH1 CDH19 CDK18 CDK19 CDR2L CEP97 CERCAM CFL2 CILK1 CLCA4 CLDN11 CLDND1 CLMN CMTM5 CNDP1 CNP CNTN2 COBL COL4A5 COL9A3 CPOX CREB5 CRYAB CTNNA3 CYB5R2 DBNDD2 DLG1 DMRT2 DOCK5 DPYD DUSP10 DYNC1I2 DYNC1LI2 EDIL3 ELOVL1 ENOPH1 ENPP2 ENPP4 ENPP6 ERBB3 ERMN FA2H FAM107B FAM124A FAM221A FAM222A FANCB FEZ1 FGF1 FIS1 FOLH1 FOXN2 FRMD4B FRMD5 FRYL FUT8 GAB1 GALNT5 GCA GJB1 GLTP GNAI1 GOLGA7 GPD1 GPR37 GPR62 GPSM2 HAPLN2 HAS2 HBS1L HHIP HIPK2 HMSD HSD11B1 HSD17B4 HSPA2 IGSF8 IKZF5 IP6K3 IPO13 ITGA2 JAM3 KCNH8 KCNJ2 KCNK10 KCNMB4 KIF13A KIF13B KIF6 KIZ KLHL2 KLHL32 KLHL4 KLK6 KLRC2 LAMP2 LANCL1 LARP6 LDB3 LGI3 LGR5 LHFPL3 LMTK1 LPAR1 LPGAT1 LRATD2 LRP2 LRRC63 LRRC8D MAG MAL MAN2A1 MAP6D1 MAP7 MARCKSL1 MATN2 MBP MOB3B MOBP MOSPD2 MTURN MVB12B MYO1D MYOT MYRF NACAD NDRG1 NEK7 NFASC NINJ2 NIPAL3 NIPAL4 NT5DC1 NXPE3 OLIG1 OLIG2 OPALIN PACC1 PAIP2B PAPSS1 PCSK6 PDE1C PDE6B PDE8A PDGFRA PEX5L PIEZO2 PIK3C2B PIP4K2A PKP4 PLAAT3 PLCL1 PLD1 PLEKHG3 PLEKHH1 PLEKHH2 PLLP PLP1 POGK PPP1R14A PPP1R16B PPP2R3A PRCD PRDM8 PRR18 PRRG1 PRUNE2 PTPDC1 PWWP2A PXK QDPR RAB33A RAB40B RAPGEF5 RASAL1 RBP7 RDX REEP3 RHBDL2 RHOU RNASE1 RNF13 RNF144A RTKN S1PR5 SCD SCHIP1 SEC14L5 SECISBP2L SEMA6A SEPTIN4 SEPTIN7 SFRP1 SFRP4 SGK2 SH3GL3 SH3TC2 SHC4 SIRT2 SLAIN1 SLC22A15 SLC24A2 SLC44A1 SLC5A11 SMOC1 SNX22 SNX6 SOX8 SPOCK3 ST18 STEAP1B STK39 STMN4 STRN SYNJ2 TALDO1 TCP11L2 TF TGFA THBS2 TMC7 TMCC2 TMEM125 TMEM144 TMEM235 TMEM63A TMEM64 TMEM98 TMTC2 TMTC4 TP53INP2 TPPP TRIM2 TRIM59 TSEN15 TTL TTLL7 TUBA1A TUBB4A TULP4 TYMS UGT8 WNK1 XYLT1 YWHAQ ZCCHC24 ZDHHC9 ZNF146 ZNF24 ZNF488 ZNF607
Column: elife-77335-supp4.xlsx-Supplementary_File_4i-OPC-Specific

Paper: PMC9681209 (part 5 of 5)
